Paper: PMC3309493
Gene lists read by software from the paper's tables and supplementary files (Rummagene). Names were converted to human gene symbols, whatever the organism studied; row order is not kept.

Column: tp201142x1.xls-Sheet1-Genes
Caption: Click here for additional data file
Genes (207): ABHD10, ABI2, ABITRAM, ACADSB, ACTR2, ADAMTS20, ADAMTS8, ADGRV1, AJAP1, AK3, ANKS1B, ANO2, AP3S2, APP, AQP9, ARID2, ASAP1, ASXL3, ATE1, ATP13A4, ATP2B2, ATP8A1, ATP8A2, BBS9, BPGM, CAB39L, CACNB4, CAMTA1, CCDC148, CD200R1L, CDADC1, CDH13, CDH2, CEP112, CEP15, CFAP299, CFAP95, CGNL1, CHCHD6, CNR1, CNTLN, COMMD10, CORO2A, CPQ, CPXM2, CSMD3, CTNNA2, CTNNAL1, CTNND2, CUL1, DCC, DDB2, DDX56, DENND5B, DOK6, DSCAML1, DTWD2, DYSF, ELP1, ENTPD6, EPHX2, ERC2, FAM117B, FBLN2, FBN1, FBN2, FBP2, FGD5, FHIT, FUT9, FXN, GABRG3, GFI1B, GJA5, GLIS1, GML, GNA14, GNL2, GRID1, GRIN2B, GRM7, GUCY1B1, GYG1, HADH, HECW2, HHAT, HK2, HPD, HTR3A, HTR4, IMPA2, IQCJ, ITGA4, ITGBL1, KCNH5, KCNH7, KCNMB2, KCNT2, KIAA0930, KIF16B, KIF24, KLHL26, KRT80, LAMA1, LAMTOR5, LEKR1, LGR4, LHFPL6, LIN7C, LINGO2, LRMDA, LRRC4C, MAD1L1, MADD, MCPH1, MTUS1, NALF1, NCALD, NCAM2, NEO1, NFAM1, NKAIN3, NLGN1, NRF1, NRG3, NRXN3, NTRK3, PACSIN2, PCDH17, PCNX1, PDYN, PDZD2, PDZD8, PHLDB2, PIK3CD, PIK3R5, PLCB1, PLCG2, PLD5, PLIN3, PLXDC2, PPFIBP1, PPIL1, PPP2R2B, PRDM2, PRG4, PRKCB, PRKN, PTPRD, PTPRE, PTPRG, PXK, RAD18, RAD51B, RALYL, RAPGEF5, RPAP1, SASH1, SCAF11, SCAF4, SCEL, SCN5A, SEMA3A, SEMA5A, SERPINA6, SERPINA9, SERPINB5, SERPINE2, SHISA9, SIAH3, SLC1A3, SLC37A1, SLC9A9, SLCO1B1, SMARCA2, SOD1, SPAG17, SPATA1, SPIRE1, ST13, ST6GALNAC3, STK32B, SYN3, SYNDIG1, SYT16, TCERG1L, TCF7L2, TENM4, THNSL1, TMC1, TMEM108, TSPAN9, TTC23, TTC7A, TXNDC11, TXNDC2, UFL1, UNC5C, UQCC1, VAV3, WWC2, ZDHHC19, ZFPM2, ZHX2, ZNF385D, ZNF516, ZNF697
